Paper: PMC6172484
Source: Rummagene, which extracts columns of genes from supplementary tables. Genes are given as human symbols even where the study used another organism, and not in the table's order.

Column: fmicb-09-02284.nxml--Gene_symbol
Caption: Table **7**  Common differentially expressed genes regulated in opposite direction between 30 days post-infection and 30 days post-LAV-vaccinated groups, each compared to the naïve groupLOC106503226PMP22ART5LOC102169116GNLYASAP3LOC108633178TBKBP1SLC17A7LOC108638192IFNG
Genes (7): SLC17A7, PMP22, ASAP3, IFNG, TBKBP1, ART5, GNLY

Column: Table_1.xlsx-Table_S2-DE_transcripts_in_infected_vs_naïve_groups
Caption: Supplementary Table **S9**  Click here for additional data file
Genes (140): BAAT, GPC2, PIWIL2, ACER3, KLRF1, SLC43A1, MGAT4D, STAG3, COL1A1, TAS2R3, APBB1, NKD1, LCA5L, HPDL, ASPRV1, BAIAP2L1, PMP22, SLC35G2, LIF, C4BPA, EOMES, YAP1, MOBP, ADGRF1, TNC, DDN, CREB3L3, SUSD4, TDRD10, MSI1, S100A2, IL17A, COL5A2, INKA2, MELTF, CIDEC, CACNA2D4, IFNG, ADGRG1, PLS1, ADGRE3, TSKU, NELL2, PLLP, SUN3, MUC6, PCDH18, SORBS2, ASAP3, SEPTIN10, MANSC1, ATP7B, ZNF469, TMC3, FNDC7, TMEM232, FCRL6, GLDC, RCOR2, THBS2, ATP2B3, SLC15A5, CA11, MTARC1, EFR3B, SCUBE1, FOXB1, P2RY6, MUC1, NOX5, TTBK1, VSIG4, LRRC46, CORO6, ATP12A, TGM7, PRKCG, NEO1, STK32B, PDE6B, KLHL29, MROH5, MROH8, PRDM16, SLC17A7, GASK1B, FERMT2, TMEM114, PAX2, SERPINE1, IL13, CFAP77, SYNJ2, DAB2IP, CAPN14, RNF223, DRC11L, TNXB, CCDC172, RASL10B, ANKRD33, ZNF683, PDE4C, ENOX1, TMTC1, SFRP2, CAPN13, FCER1A, TBX21, CDCP1, FAM171A2, ROS1, REEP1, ART5, ATP8B1, TBKBP1, USH1C, GJB2, RSPO4, TGFA, GRPR, B3GNT6, TMEM119, THEMIS, IL22, FCER2, IL17F, SERPING1, MEI1, GNLY, KCNK2, LRRC73, VSTM4, SI, OSCP1, GZMA, TERB2, SCARA5, MID1, DLL4

Column: Table_1.xlsx-Table_S3-DE_transcripts_in_LAV-vaccinated_vs_naïve_groups
Caption: Supplementary Table **S9**  Click here for additional data file
Genes (715): SEMA5B, CCDC80, ENPP1, TPPP, GRHL1, GPC4, SH3GL2, PRRG3, EHF, EVPL, IL9, ADAM28, PTH1R, FES, ACKR3, PIF1, MGAT3, EBI3, MTNR1B, THEMIS, TUB, BCAM, ABCG2, MEST, SLC7A10, FCER2, KCNMB4, ZDBF2, SCG2, NHSL3, GRB14, RCAN3, SDSL, RAB3IL1, RETN, VAT1, CD276, ZNF469, DPP6, CAV2, LTBP1, NECAB2, CKB, BTLA, NR0B1, EPAS1, TLR4, LHX1, MYH14, IL12A, CTXN3, ABCA3, IGSF1, JCHAIN, SLC6A18, KIAA1614, CLEC4E, EYA4, PPP1R3B, SH2D1B, TMC3, ADAM15, INHBE, EPHB6, IGSF8, PTGIR, IL15RA, FHL2, GGN, KANK2, PLXDC1, TNFAIP2, ADM, ICAM1, SERPINB12, CDHR1, NXNL2, ADRA2B, RNF125, ADRB3, CPA6, IL2, RHPN1, S1PR5, DPEP2, EMID1, OSCAR, CSRP2, CD36, ADGRB2, LAIR1, SLC12A1, CC2D2A, IGSF22, ALPK1, CLEC6A, NECTIN2, C1QA, CIART, CHAC1, PTPRS, COLGALT2, RNF43, USH1C, DYNLT2B, IL26, SEPTIN8, MEFV, CRACDL, MROH5, ICAM5, CAV1, KCNJ1, LIPG, XIRP1, CCDC83, KCNA2, KCNK9, G0S2, KLHL10, ZNF114, SMPDL3B, DCHS2, NGF, ANKRD33, BCL2L14, IL1RN, TINAGL1, SEMA3G, KCNN1, GRIP2, GRPR, IL17RC, SLAMF8, GPR25, SYT7, OTOL1, DPEP3, FLRT2, INSRR, RYR1, GPNMB, CSF2, TMEM150C, TGM1, TRPC3, CENPV, GPR62, ADAMDEC1, SEMA6B, AFF2, ART5, ASGR1, GRIK2, ACER3, FZD4, GDF15, RMI2, C3, DUSP5, CXCL16, GSDMA, ADAMTS8, ADA2, PHYHD1, ITGA7, SCN3B, IL1R2, RPH3A, GRXCR1, CNTN2, HCRTR1, SOX21, ADAM19, FAH, SOCS2, SYT17, OBSL1, RNF112, ANKRD29, ALPL, GALNT9, VIPR2, BMPR1A, SLC29A4, ARHGEF10, PSAT1, NCF4, CDA, FAM221A, SLCO2A1, ACVRL1, SAPCD1, TMEM114, CPM, ASAP3, WLS, ACMSD, NTNG1, SEPTIN12, SLC28A3, RAB26, ISLR2, ERO1A, ADGRE2, JAM2, ADGRF1, DDR1, CDX4, CSMD2, IL27, STXBP1, DDR2, SPMIP10, PROZ, EFR3B, PPBP, PROK2, COBL, BAIAP2L1, S100A13, COLEC12, PHLDB2, GPR65, AOC1, TNFSF11, NEBL, KRT82, CD38, FSTL1, NECTIN1, SIGLEC5, BEX4, TMEM54, TLN2, PFKL, ADRA1D, VDR, ATP2B3, PPCDC, MSX1, TM4SF19, AOAH, F5, PSTPIP2, CHST2, MEOX1, SLC1A1, NR1H4, OLFM1, GNLY, VWF, S100A9, IL11, SNX10, TRPC6, STEAP2, ZMYND15, NAIP, SMIM1, CRABP2, TBKBP1, SLC16A5, CAVIN1, RARRES1, TRIM45, LRP4, KY, TRIOBP, GSDMB, MCOLN3, PON3, IFNG, UPP1, ALK, C1QL2, SLC32A1, GPBAR1, KCNK3, KCNF1, EBF3, LST1, SLC8A3, TTC22, NTRK1, SALL2, CPNE6, ASCL2, ADAMTS4, SMAD1, ESPNL, TMEM158, SLC5A5, LYPD5, MAML3, MMP12, CD3G, SPATA17, CLMP, NDST3, RASSF6, SAMD3, TANC1, MYB, THRB, MDGA1, ADAMTS18, HS3ST2, TCF7, NAPSA, LIPM, S1PR3, NUAK1, LEF1, S100A8, TM4SF1, SLC16A14, CCN2, CX3CR1, FLT1, NKD2, TRPC4, PRICKLE2, METRN, IL6, RND1, DDIT4, AQP9, DHH, MCF2L, SLC7A11, GRHL2, ACE2, ZNF365, HGF, TMEM144, GALM, SHANK2, HPDL, KCTD19, RIMKLB, PTPN22, HBEGF, LMX1B, APLP2, CFAP221, ADGRA3, LAMB3, CTSK, BPI, GPR84, GALK1, C1QB, TRPM4, SAPCD2, SERPING1, TMEM91, ALOXE3, PHGDH, TRPM2, RIC3, DTX1, GPD1L, AQP3, LRG1, HID1, SESN2, RHOU, PRXL2B, APBB1, MMP2, ITPKA, MYCBPAP, C2, ZNF462, ANKRD37, TMEM255A, NOS2, HEBP2, FXYD6, DUSP26, RTN4RL1, NMB, PKIG, ARHGEF9, EFNA2, TMPRSS6, MID2, ADAMTS7, DCSTAMP, SLC2A3, FGFR2, STEAP3, CSF3, IER3, STS, CTTNBP2, IGFBP4, EPM2A, RFLNB, LHX6, MYBPH, ATP4B, NOD1, KDR, TTC9B, EMP2, FOSL2, ADRA2A, LMO7, HEPACAM, MROH8, PIWIL2, ARHGEF25, CMBL, BATF2, TBXAS1, TSPAN32, PDGFRA, MYL7, BMX, BAMBI, TNFAIP3, CSPG5, KLHL8, SERPINE1, DMXL2, CCDC141, WNT10B, GAS6, BNIP3, SLC43A1, TMEFF1, ASB9, SLC46A2, GPR152, IL36B, SCN5A, TPBGL, NHERF4, PRRT2, PTGS2, CRHBP, CPEB1, ASPRV1, WNK4, ALDOC, SMOC1, TCN1, FGF1, RNF19B, CA8, LDHD, CDCP1, PKIB, EPCAM, DIPK1B, BHLHA15, PDE6B, TGM5, ELF3, GPR31, IL9R, SCNN1A, TSGA10IP, FAM169A, WASF1, RAET1E, EPHA7, NME8, CRB1, BHLHE40, FLACC1, ZNF385C, SH2D1A, PDCD1LG2, PHETA1, LPCAT2, IGFBP6, ZC3H12C, EFHC1, ENO3, SRL, SLC17A7, LYRM1, SMPDL3A, LRRC7, PBX1, ERG, FAM234B, HCAR2, PRSS2, DDC, ID3, CCL20, MYL9, SERPINI1, FN1, FERMT2, FOLR2, SCARF1, IL1A, ANKRD22, TMEM8B, ZFP37, ATOH8, TGFB3, STARD8, NPR3, WDR17, GSDME, CPZ, EGLN3, CAMK1G, LPAR3, MANEAL, AZIN2, IGDCC4, SOX7, OAF, FAM174B, S1PR1, KLHL3, SALL4, KRT8, PLK2, GLIPR1L2, EPS8L2, ZNF467, RSPH1, EPHA5, CD14, TNS1, RETREG1, SLC22A23, CLDN1, PTPRB, SCRN1, LTB4R, BGN, TRPV6, NYAP2, MMP19, JUN, PGLYRP4, FOXE1, MSH5, CHRNA5, SCAMP5, TTN, ENTPD1, IL21, LAMB4, CA4, INHBA, SLC13A5, NT5E, EID2, ADARB1, RAPGEF4, NOD2, NLRC4, CRB2, CNGA1, SRGAP1, ADGRA1, MICALL2, ONECUT2, MMP27, CLSTN3, ATP12A, ADGRG1, CCR10, SULT2B1, NLRP6, SLC2A6, TMEM141, SLC1A2, TIFAB, SLC29A2, CLCNKA, GFRA1, TAC1, ECI1, SIX5, PTGDR, NME4, SOCS1, LGALS16, GABBR2, ADCY8, LTBP3, NFAM1, IL4R, ITGB8, NKX3-1, GYS2, MUSK, TNFSF14, IL17REL, KCNAB1, PARD3, POPDC2, PARP3, COL15A1, NLRP12, TMEM151B, OSBPL6, FFAR2, TTLL2, CD274, ALDH1A1, TDRD10, MCEMP1, FRZB, CACNA1S, ACOD1, TLR8, ZFP3, SCARF2, FGF11, MISP3, AMOTL2, ENPP2, KIT, RASSF4, TMEM26, PHACTR3, MST1R, ARMCX1, XDH, ARRDC3, ARRDC4, AMBP, GJA5, PMP22, ETV1, COL5A2, OSMR, RAB20, IL19, CCN4, KCNE2, STX1B, RSPO4, ARHGAP32, PLCXD3, ITGA9, RAB38, SOX4, CCR3, BAAT, GSG1, STC1, CCDC184, VEGFA, DNAH17, DAGLB, PNKD, PAPLN, FNIP2, IL33R, ASGR2, PLA2R1, HK2, ELF5, RASAL1, MFAP3L, MOCS1, ACOT6, SORCS2, EPB41L3, TAFA5, FHOD3, QPRT, NAGS, CCDC166, PITX3, RASL10B, IFT43, AURKC, ADD2, BMPR1B, C1QTNF1, GAREM1, TNF, FADS3, MGST2, SEC14L5, GPT2, COL7A1, CA5B, GGT5, NDRG4, IGF1, ACHE, EPHA2, CIDEC, TUBB4A, ITGAX, KCNJ2, CXCR3, CASQ2, KLRG2, CCDC183, ST8SIA1, TRPM6, ADA, RCOR2, NECTIN3, MYORG, AMN, FSTL5, FAR2, ATF3

Column: Table_1.xlsx-Table_S4-DE_transcripts_in_Mycopar-vaccinated_vs_naïve_groups
Caption: Supplementary Table **S9**  Click here for additional data file
Genes (1230): GFRA1, RHBDL3, XCR1, WNT4, ADAM28, PTGDR2, CDK14, ZFP3, GPBAR1, LTB4R, PPIC, SOX7, BCAS4, RAB19, PRAM1, SIDT1, ACP2, PDGFB, NEDD4, PKHD1L1, TMEM255A, CREB3L1, FES, GGN, AXL, JAKMIP3, ECI1, KISS1R, OCEL1, ABHD3, ADHFE1, DCDC2C, ARL11, KCNF1, PAQR5, PDE4D, CRABP2, RNF122, EPHB6, NAPSA, ABI3BP, TMEM141, ACKR3, KREMEN1, NHSL3, TMCC2, NRG1, SHANK2, PTGDR, CD276, IL33R, RALGAPA2, APCDD1L, MSH5, TBC1D16, ALPK1, SLC6A18, L1CAM, ZNF385C, GPR65, ATF3, DENND2C, FAR2, NFAM1, MAP3K15, OSGIN1, CDCP1, ARNT2, TLR4, PARP3, BAIAP2L1, TYRO3, NOS2, HS3ST2, PELI3, NCF4, SV2A, LMTK1, CD38, CLRN3, RAP2A, GSDMA, TMEM8B, MGST2, GAL3ST2, SDSL, OCLN, TBX18, ECT2L, CLCN4, NDST3, FCER1A, CHCHD10, SLC49A3, DDC, GSDMB, ALDH1A1, F2R, PDE4C, DEPTOR, HEBP2, DOCK6, TPPP2, SLC28A3, TAFA5, TLR8, INSRR, OSMR, ENO2, MREG, NME8, PRRT2, CACNB4, CSF1R, CA8, IL9, STXBP1, UCP2, PPL, ARHGEF10, ITGA3, CCL1, STAC2, KCNG3, TGM1, ARSA, THAP10, CAMKK1, ITGAX, FHL2, IL5, ZBTB46, CHI3L1, CCDC42, AMOTL2, CTTNBP2, NUDT12, LEPR, SERPINE1, GPNMB, ACE2, TNS3, PDXK, HOMER3, PDPN, MORC4, CARD9, LEF1, GZMK, ZNF536, GLB1L, PTPRR, RASSF4, ISLR2, FCGBP, MIA, NR1H3, NECTIN2, LIPM, RTN4RL1, MOCOS, GALNT12, BNIP3, PLAT, FCER1G, SPON1, PER3, RAPGEF4, ACSL6, REEP1, TNFRSF9, DOK4, BMX, LRRC36, KCNN1, ASB14, TERT, SCARF2, CHAC1, MARCHF1, CFP, B3GNT6, CFAP74, PELI2, GLYCTK, FHOD3, GNG7, MYBL1, TMIGD2, TRPM2, DBN1, MEIS3, NOD2, JAML, LYPD5, P2RY2, PAX9, MSLN, IZUMO2, GIMAP1, INHBE, SESN2, HR, CD36, SALL2, RRAS2, MERTK, FGR, CMBL, ZNF365, IL1R2, NUAK1, OSCAR, SH3PXD2A, ATP10A, CKB, UTS2, NTNG1, PIM2, LTBR, C5AR2, ZNRF3, S100A8, CHSY3, SYTL2, IL4I1, SLC16A9, RCOR2, PRRG3, TRIM45, PGAP6, CLSTN3, WNT10B, GRAP2, SLC2A6, MYORG, PRKCZ, PTGS1, DZIP1L, DDB2, GAREM1, LIX1, HTR4, NDRG4, ASCL2, TGFA, FZD3, MBOAT4, GZMM, ASIC1, EID2, PLCG1, ATP9A, TYR, GRPR, SH2D1A, SLC9C2, SLC4A11, MUSK, DTNB, MAP3K9, G0S2, MYOM1, CAPN3, ANKRD22, TNFAIP2, CLIP2, CPNE5, ODAD1, FOSL2, ARMCX1, LMX1B, STX1B, ZNF704, PROKR2, IGFBP4, SLC46A2, PLA2G4E, PLXNA2, KLF15, ZNF84, CEBPB, TREML1, ITGA11, CA5B, HSPB1, XKR8, GPR68, SIRPA, SEC14L2, PSAT1, HOXC6, PTPN22, CAPN13, AQP9, PHGDH, CXCL16, EFHC1, INPP4B, GADD45G, SULT4A1, SLC16A5, SLC25A10, PRKRA, PARD3, FAH, MPI, ARHGAP28, SCN1B, LRRC15, ZNF140, SCN4A, SLC4A4, MITF, ZNF467, STAC, RILP, CD3G, BLK, ABCC5, GYG1, MORN3, IL22RA2, TRIM47, VDR, EPHA5, CLEC4E, IL22, DNAH17, GCSAML, MAP7, NANOS1, BFSP2, RAMP2, NCALD, P2RX1, MCAM, FAM117A, OPN3, PON3, ZMYND15, RIC3, ALDOC, HK3, SQOR, FOXE1, NECAB2, UBASH3A, ACHE, NSMCE1, NLRX1, BEGAIN, DISC1, SLC11A1, PDE9A, DTX1, EFNA2, GPR4, ANKRD33, ABCA3, NAGS, STXBP2, IL36B, PLEKHA4, C1QC, CTRC, SFXN5, RTKN2, MATK, CASP14, FBXO15, IL17REL, FAM171A1, LY86, LTBP3, S1PR2, TNFRSF21, AP3M2, CDC25B, ADAMTS14, UBE2QL1, SOD2, SLC1A1, KCNH2, S100B, PEG10, ADAMTS18, DNM1, SLC6A9, OTOA, ST8SIA1, LGALS1, DIPK1B, ANTXR1, ZBTB16, SARDH, C1QA, PTPN4, IDO1, RFLNB, ADGRA2, TULP1, AOAH, PFKL, ACVR1B, AK5, FARP1, TBXAS1, GPD1L, CLMP, MROH8, TMEM130, TNXB, TIFA, CCDC146, PROZ, SEC14L5, SLC29A2, FLT1, TRIOBP, KLKB1, AGMO, ADGRB2, PCK2, TSSK1B, PDGFRB, DDX4, FGF1, ATP13A3, SRXN1, CD244, DCSTAMP, TMEM26, TNFAIP3, QPRT, PRSS23, GALNT16, SLC22A8, ACVR2A, LRRC32, LAT2, CCDC83, KIAA1614, MYB, CCDC184, DAGLA, PAK3, EFNA5, SCARF1, PKD2, RMI2, IVNS1ABP, ADRB2, RPP25, MN1, FAM81A, SOCS3, MANEAL, ANKRD1, FOXC2, MEIOC, BAAT, BAMBI, SERPING1, KRT8, SELE, IL9R, AMPD3, FBLIM1, LDLRAD4, ERO1A, AOC1, SH2D1B, SLC13A5, ALKAL2, RASSF6, TMEM54, PGLYRP4, ADGRF1, SLC8A1, SLCO2A1, STK36, ECE1, NME4, CIDEA, ATP1B2, ITGAM, TMEFF1, A4GNT, DPYD, RDH12, NAIP, RNF43, MOCS1, CTCFL, ADA2, AFDN, NOXA1, TRIM10, ADSS1, GHR, GPR63, LRRC2, FSD1, RETN, CTSK, MYO10, RNLS, SERPINI1, PDE6B, ME3, RRBP1, POLD4, WNK4, ZBTB47, VCL, LRP12, PRSS35, SLC8B1, UCP1, BCL11B, TRPV6, CD247, CA4, RHOBTB1, SPRY4, SYDE2, CTNNAL1, PHLDB2, ZDBF2, CCDC166, CD320, FRZB, PCSK1, IRF4, LTF, COL4A4, USP53, KCTD16, RAB27B, NKD2, CC2D2A, CRYBG2, TCF7L2, PLA2R1, RNF125, GM2A, TNFSF14, SDC4, PTPRB, LIPG, LRTM3, ZCCHC24, RAB38, IGSF22, CC2D2B, OSBPL3, GABBR2, SEMA4G, LPCAT2, FNIP2, KLHL42, KLHDC8A, KCNMB4, FHDC1, CCDC149, ZNF469, P2RX7, ARSK, RCAN3, PAWR, PDE5A, ELOVL6, GNAI1, FMNL2, CCDC80, CPA6, LGALS16, ENC1, SHF, FTH1, C2, ITK, PRICKLE3, TANC1, PPP1R3B, GPAT3, ARHGAP32, ASTN1, CPEB1, IFT43, BEND7, ATOH8, METRN, ESPNL, CCDC40, EQTN, DDX60, SPATA18, FCER2, NR1H4, TUBA1C, CD3E, ERBB4, PLIN3, TMEM232, TNFSF11, PPBP, HEPHL1, APLP2, PADI4, RBMS3, ICOS, SCAMP5, GSDMD, FGFR2, OTULIN, FOXP3, SHISA2, EPN2, GRXCR2, KCNAB1, NAALADL1, ABI2, VAT1, SMAD1, CXCL12, AGPAT4, SLC16A7, LSMEM1, SLC16A11, EHBP1, GPR84, IGSF8, CYSLTR2, EBI3, ENTHD1, TMEM116, BATF2, CAMK4, IL21, COL14A1, CENPV, LRRC20, TDRD10, GPT2, ARMCX2, PPARG, WIPF3, PARD6G, SIGLEC5, ARHGEF25, FXYD6, PROM1, KCNMB1, ADGB, NGF, LHFPL4, PCDH7, DOC2B, DGKG, RPH3AL, NYAP2, HCAR2, BMPR1A, TSNARE1, EGFR, ASPRV1, OSBPL6, WDR86, CCL20, ACTN1, MICALL2, CSPG4, TMEM40, UTRN, PNKD, ADGRE3, INHBA, CRHBP, STEAP2, SOX13, DHRS7, WLS, GPR31, ADRA2B, USP13, ABHD6, COQ8A, RHOU, ZDHHC15, ADRA2A, PPP2R3A, ANKRD29, HPCAL1, MRAS, TST, SAMD4A, PLXDC2, TM4SF19, SCIMP, RGS21, BPI, GRHL2, LMTK3, ANKRD13B, MST1, KIF5C, LMO7, CIART, TMEM106C, GPCPD1, GATA3, ALOX5AP, CFAP221, RARB, CNTN2, AIF1, EPB41L3, LYRM1, LAT, GBX1, IDH1, SLA2, F5, OBSL1, OPRL1, GALNT14, SCG2, NCF2, TNFRSF25, ENTPD1, IGSF1, EPCAM, B4GALNT1, NHERF4, SORCS2, GALK1, GNRH1, SDS, MROH5, RNF19B, GATA2, JDP2, KDM8, WASF1, TERB1, ITGA9, PEF1, SEMA3G, MRPL37, STC1, TRPC3, PIWIL2, POFUT3, VAX1, MEST, MAMDC2, HPGD, PM20D2, LAMP1, S1PR1, SELENON, NXN, STEAP3, PVRIG, TPI1, ERBB2, SLC10A6, KCNJ2, MOB3B, AK1, TEX22, CNIH3, PDE7B, FZD4, VASH2, TNF, BTLA, ARRDC4, PPP1R1B, CAVIN1, ENO3, IL12A, ANKRD37, STOX2, RRAD, ENO1, DUSP26, EPB41L5, PKIG, ATP4B, BCL2L14, ID3, PSTPIP2, LCA5L, SPN, PRSS22, RNF225, TXK, LHFPL5, VWF, CCDC183, ZNF462, FZD7, DDR1, KLHL3, CDH23, KLHL8, NTRK1, HPDL, KLRG2, LUZP2, CCDC150, CCR8, CHST2, TARS3, MAPK4, ABHD14B, CAV1, TCF7, SRGN, CCN4, TRPC4, SMPDL3A, AFF2, RYR3, LAMTOR2, SCML4, SLC7A11, IL34, FADS3, HGF, NRSN2, GALNT5, KCNT1, KLHL33, NRP1, EML5, HTRA3, IFNG, ADGRF5, TKT, DGKI, HS6ST1, MTNR1B, PHETA1, SOX4, PBX1, PITX3, RNF152, NKX3-1, RARRES1, IL15RA, EPS8, ADARB1, PDCD1LG2, VIPR2, TEX12, KCNH4, CCL22, CHRNA5, TIFAB, GASK1B, MYH14, CRACDL, BEST1, MYBPH, PLAAT1, TNFSF15, PROX2, NLRP6, ASIC4, KLHL4, CASQ2, BNC2, GSR, LURAP1, MAP7D2, SYCE3, KCNJ1, ABCD1, ACOD1, PTGS2, CSGALNACT1, ATP13A4, HHLA2, IQCN, NECTIN1, CLEC6A, BMPR1B, MMP27, STARD8, DAPL1, STS, NMNAT2, PIK3IP1, GPR161, HK2, PPT1, TMEM114, CCDC172, SRL, LAMA4, RECK, IL32, TUBB4A, ITGA6, SFRP2, SARM1, CD274, LAIR1, MYOF, ENPP1, NKD1, ADRB3, MCF2L, IL17RC, NPR3, CDHR1, SLC6A17, CADM1, MCOLN3, KANK2, SLC12A7, GPR15, MT3, SMTNL1, EFHD1, MMP19, RUSC1, CD81, STK39, SMPDL3B, LTBP1, CRYM, SYT7, FBXO32, PDGFRA, MAN1C1, GSDME, MTARC1, DLL1, PSPH, FAM110B, ALK, JAM2, MARCKSL1, CD14, DKK1, EFCAB6, KAZALD1, CCR5, FAM151B, RASL10B, ANO9, PLCXD3, PTGIR, ARRDC3, COBL, SLC36A2, S100A13, CSRP2, ABTB3, DOK5, BPIFB1, MCEMP1, ONECUT2, ATP8B3, RASGRP4, HSPB6, DCHS1, RYR1, IL27, FRAS1, RAI14, TNIP1, CHAT, BGN, JAG2, NPM3, NLRP2, EXT1, MEFV, SKAP1, SIGIRR, FUOM, COL5A2, ACVRL1, MISP3, LST1, USH1C, TINAGL1, PRKCQ, COL7A1, DHRS3, SLC43A1, EFR3B, SMIM3, RAB3D, DRD4, RAB20, CRISPLD2, LAMB1, TIAM1, AMPH, EPAS1, SPEG, HOOK1, SLC8A2, S100A9, SIK1, ZNF891, EPS8L2, NXPH3, STX11, APBB1, TMTC1, SGCE, FBXO41, NRL, GGT5, EBF4, GNAT1, TRIM7, CACNA2D4, TRPM4, PHLDB3, CSF2RA, IL18, AMN, PPM1H, NLRC4, SCN2B, STAG3, ARL9, CFI, RUNDC3A, SLC1A5, GPR152, KDR, P2RX5, ME1, ADCY8, MTURN, FGFRL1, SNX10, KLHL29, AIFM2, IL13, DDIT4, NEURL2, PRXL2B, TGFB3, THEMIS, CCRL2, SLC1A2, ZFP37, LRRC66, ACTA2, JCAD, HOXC8, SCRN1, GBGT1, TARM1, PTPRS, RGS22, MYL9, EXOC3L4, CXCR1, ITGA1, CCDC81, TEKTL1, AK4, KIT, SYP, SYNE2, DDN, LPIN3, MFAP3L, TSPAN32, IDO2, RILPL1, THRB, EMP2, DUSP10, MVP, PRSS33, KCNK2, LMAN1L, CLEC1A, ASB13, BMP10, PKIB, PXYLP1, TMEM156, SLAMF8, CRYL1, DYNLT2B, ANKRD7, NOD1, JPH1, PTH1R, CDH7, PLOD1, MPZL2, MLLT3, MEX3B, TRDMT1, SEPTIN12, KCNK9, SLC39A12, TBC1D8, RNASE6, IL24, ENPP2, PLA2G4A, MCTP1, RAP1GAP, LURAP1L, PMP22, CDON, MST1R, DNAAF11, DDR2, ADAMDEC1, SUSD4, CNGA1, SRGAP1, XDH, ASGR2, ADM, ABCA2, TARS1, TMEM120B, CFAP69, CRISP2, SEPTIN10, HCRTR1, FOXL1, IGSF3, CD28, KCNK3, TMEM119, BAIAP2, GALNT9, IGLON5, HRH4, GPM6B, PTPRO, RNF112, AZIN2, RPH3A, SLC44A3, FSTL1, ASGR1, JMY, EMID1, DBI, HIP1, STON1, BSPRY, ACER3, SERPINE2, LDHD, KRT82, MID2, SMO, CLDN5, PLXDC1, MAPK13, EPHA7, ETS1, LPAR3, CD3D, NIPAL1, RSPH3, TNFRSF11B, TMEM150C, GNA12, LRP4, SLC7A2, C3, TTC9B, IL11, ARAP1, P2RY1, EHF, DAGLB, C1QTNF1, IKBKE, IGFBP6, GXYLT2, SYT3, ADGRE2, GIMAP8, VEGFA, BEAN1, SMKR1, ABCG2, ESR2, RASAL1, SORBS2, OLFM1, DRC7, ADAM15, STYK1, C1QB, ICAM1, FAM174B, TMC3, MUC1, TMEM144, CCND1, SLC16A14, LDLRAD3, CFD, MGARP, SYTL3, ARPIN, ZNF205, TNIP3, LRG1, ILDR2, IL4R, COPZ2, GAA, ZKSCAN4, GLT1D1, YES1

Column: Table_1.xlsx-Table_S5-DE_transcripts_in_LAV-vaccinated_vs_infected_groups
Caption: Supplementary Table **S9**  Click here for additional data file
Genes (806): ZNF467, IVNS1ABP, PTGS1, FAM171A2, KIF1B, SLC5A8, CLTRN, ANO7, TMEM156, MEFV, EBI3, TTLL2, TINAGL1, SCNN1A, MID2, CTTNBP2, ABCA3, SALL2, S100A13, RND1, KIT, HACD4, BHLHA15, SEC14L5, TMEM158, ASCL2, FZD5, CD38, FOXE1, CPM, SLAMF8, FLT1, IL22, SOCS2, MMP17, NHSL3, PTH1R, JAML, C2, NMB, BMPR1A, CNGA3, BST1, ADARB2, SFXN3, SRL, ROR2, SCAMP5, SLC7A3, CCNJL, ASGR2, NCMAP, DUSP5, GFRA1, IL12RB2, CD36, CTSB, ARHGAP18, SYT17, SLC7A10, AOAH, SOX13, MMP27, C1QB, DNTT, QPRT, IL9, FOLR2, PTPN22, SHOX2, CDC42EP3, CDA, WLS, GPC2, MANEAL, KLHL8, MIF, TMEFF1, POU2AF3, CCR10, CD207, SLC16A9, IL7, ATOH8, GGT5, TM4SF19, WNT5A, ARRDC3, SLC28A3, MAML3, SLC8A3, EXOC3L4, KCNJ2, RCAN3, PHYHD1, ENPP1, MMP12, DRC11L, BEAN1, CD244, TNFAIP2, FAM20A, PPM1E, SPTB, CISH, GRHL2, GRIA3, GLT1D1, PLXDC1, PAX2, INHBE, SCUBE1, NT5E, SLC7A11, TMPRSS6, ASB9, FAR2, TNF, KLHL10, SALL4, ABCG2, COL1A2, PPA1, NCF4, TBXAS1, ADGRA3, MTNR1B, CMYA5, CCDC83, IGFBP4, TMEM26, CD274, FLACC1, C1QA, SH2D1B, LEF1, MEF2B, COLEC12, SLC5A10, VTCN1, COL27A1, ADAM15, TGFB3, ASAP3, FRMPD4, S1PR5, BBS9, MRLN, LHX1, CFAP69, MGAT4D, JPH1, GAREM1, FCN1, ADGRA1, CA4, PBX1, HYDIN, WDR17, CTXN3, GALM, SPN, SLC2A6, FSTL1, LMX1B, ODAD1, RAB3IL1, ACVRL1, TMEM150C, NLRC4, ERO1A, PSD, SLC17A7, ADCY8, SAPCD2, IL13, ZMYND15, HEPACAM, ATP8B3, HS3ST2, KY, TSPAN32, ART5, AMN, STEAP2, RAB38, PLXNA1, SULT2B1, KRT8, MAP1A, YES1, FBXO32, NTNG1, VSIG4, CRYZ, DNER, FN1, TRAPPC3L, ZNF462, PTPRB, INSRR, GRIK2, SLC12A1, PRKRA, GRXCR2, SLC16A14, NOD1, CHST2, CLEC2L, CDHR5, ENO3, SEMA6B, ITGB8, PRRT2, HMCN2, ESPNL, A4GALT, CHAC1, ATF3, WIPF3, PROKR2, ANKRD22, ADAMTS1, NR1I3, SYT1, MEI1, F5, CA5B, MEOX1, ALOXE3, PPCDC, BATF2, OSCAR, TUB, SLC36A2, MST1R, PRSS56, CLSTN3, CSPG4, KIF1A, PAPLN, THBS2, PITX3, PLPPR1, ATP4B, ODF4, SIGLEC5, BAMBI, EPHA5, VAT1, CREG1, PPP1R1C, SLC32A1, GNG8, ITGA3, GJB2, CXCR3, HCAR2, PSMB10, SHISA3, SLC4A11, HSF2BP, SCARF2, LRG1, TNS1, NEIL1, GARIN1B, AMZ1, KREMEN1, GGN, TSPAN11, CREB5, PROK2, CCR3, UNC5CL, GNAT1, GPR31, KCNK9, C1QTNF1, TAFA5, MYL10, FCAMR, KLRG2, IFNG, CDX4, PHGDH, JAM2, KCNMB4, CFP, LRRC7, DAAM2, CDC20, PLXNA2, NRSN2, DRC1, GLIPR1L2, FABP6, CD300E, CAMK1G, IGLON5, TTBK1, PRTFDC1, KCNAB1, SPTA1, ALPK1, KIF5A, GPNMB, TARS1, NRP1, CMBL, COL1A1, INHBA, TKT, RHOU, STAG3, THRB, PROZ, MSH5, TOM1L1, GPT2, DTNA, CLCN4, EMP2, MMP2, C1QTNF6, ALDOC, NDST3, RORC, DDR1, CPT1B, RHOH, P2RX7, ADRA1D, LSMEM1, CCL20, MTHFD2, VEGFA, GPR156, SEPTIN12, PMP22, PRSS2, PCK2, TMEM54, FZD7, MS4A15, C5AR2, GSDMA, RSPH1, DBX1, NINJ2, PRDM16, PODXL, ASGR1, ADAMDEC1, LAP3, GJA5, APLP2, PKIB, CWH43, ADAM28, IL1A, IL2RA, DDR2, NR1H4, CRB1, NECTIN3, SCEL, RASSF4, EMID1, ZC3HAV1L, FNDC7, TRPM4, GPM6A, GUCY1A1, SCRN1, SLC46A2, GPR15, TIGIT, OSBP2, TNFSF11, BHLHE40, CPNE6, PSTPIP2, PLK2, NAALADL1, ALKAL2, OLFML1, CDC25B, GRIP2, CDHR1, ZDBF2, LUZP2, GPR65, TNFRSF11B, PSPH, CD59, GAS6, LTBP1, BMPR1B, FXYD6, SUSD4, ASTL, ST8SIA1, FSTL5, C1QL2, PKIG, CCDC184, TCF7L1, ZNF214, NGF, TNFSF15, OTUB2, EXT1, SORBS3, HK2, PARD3, COL15A1, MELTF, ABCC8, XIRP1, ADAMTS8, ENTHD1, FST, PRRG3, KIAA0319, CDKL4, RUNDC3A, STC1, SMPDL3A, PTCH2, CSF2, TMEM141, ACKR3, IL1R1, NEO1, KHDRBS3, PPP1R27, EPPK1, IL2, ADA, MEIS1, LRRC46, WHRN, IGDCC4, GSG1, DKK3, SESN2, CXCL16, RYR1, CA8, IGSF22, JCHAIN, EPB41L3, CAVIN4, TBX21, TRIOBP, LRP4, KCNH3, SRGAP3, HSD17B1, STARD8, PALM2AKAP2, GALK1, SHISAL1, TCF7, SERPINB7, CDH24, BEND2, SIX5, IL23R, EHHADH, DTX1, RAB15, COL3A1, TPBGL, AHRR, ACHE, S1PR3, CRACDL, CCDC183, SNX10, C4BPA, RNF112, RASAL1, TSNARE1, SDSL, THY1, MYL9, LHX6, S1PR1, LPAR3, PHLDB2, IGFBP6, FFAR2, ETV1, HGF, RERG, CRABP2, ONECUT2, WNK4, CC2D2B, SPART, AHNAK2, CKB, HEBP2, ANKRD29, TANC1, PRKG2, KCNK3, HNF1B, GPR152, EYA4, TMIGD2, PPP1R3B, CPLX2, SERPINE2, CTSK, IGFBP2, IL15RA, GRM8, ICAM1, TLE6, ENPP2, MOK, SHANK2, SLAMF1, ANKRD37, NOS2, FAM234B, BCAM, S100A8, HCRTR1, GDF15, NFAM1, DAPL1, MSI1, OLFM1, GLIS2, TLR8, ZNF683, IL1R2, IL17RD, MINAR1, KCTD17, NYAP2, KRT82, AURKC, TNFRSF17, HSD17B13, LDHD, PDCD1LG2, NEBL, CASQ2, KCNK2, SLC22A23, CHP2, IL4R, BCL2L14, PTGIR, IRF1, COL7A1, BMP4, OTOL1, KLHL3, CPEB1, OAF, NUAK1, IL6, KCNJ1, MZB1, SMIM1, GNA15, TRPM2, DDC, C1QC, CAMK2N1, RPH3A, MISP3, SOX4, ASPHD2, PTPRO, CSGALNACT1, GPC4, SEPTIN8, RPS2, POPDC2, DIPK1B, FKBP7, TTN, LIF, COBL, DTX4, CXCR1, PADI2, LCA5L, TTC8, IL9R, RNF125, BNC2, FLRT2, LTBP3, NECAB2, YAP1, KCNF1, MOCOS, CORO2B, ATP13A4, PTPRS, LYPD5, DEPDC1, NLRP6, ANO1, SMOC1, IL17A, UTS2, UNC13B, TOPAZ1, TNFSF18, MDGA1, LDLRAD3, VIPR2, ALK, PSAT1, PIF1, CLIC3, STS, MYB, IER3, NR0B1, ADA2, ARHGEF19, PARD6G, ENTPD1, TTC22, ENOX1, PRICKLE2, ADRB3, PNKD, P2RY2, DSP, OSMR, PERM1, AZIN2, IL15, LCA5, CLCNKA, IL33R, S100A9, CDS1, LGALS16, TARS3, ITPKA, ALDH1A3, ACE2, CSF1, NPL, MUC1, CTDSPL, TLN2, SOCS1, IL21, CENPF, TNXB, CCDC80, TIFA, AKR1B1, FGF1, PDE9A, NPAS1, RETREG1, MYO18B, ZFP3, RAET1E, ACOD1, SLC2A3, STXBP1, SCARA3, COL17A1, SMO, GZMA, PRKAG3, FNDC5, ASNS, GRAMD1B, NCR3, EOMES, RFPL4A, IZUMO2, REEP1, FBXO2, IL17F, LST1, RETN, SELP, SORCS2, MYORG, FADS2, EBF3, PHETA1, IQSEC3, NKX3-1, TBX19, NME4, POU4F1, CD276, SCG2, CCN2, FCRL6, WNT10B, IDO1, MMP19, EID2, RFLNB, TIFAB, BGN, UPP1, DCSTAMP, ADGRL2, EPHA7, SPTBN5, CX3CL1, ARRDC4, CIMAP2, CREB3L3, SRGAP1, BATF3, SLCO2A1, MN1, CD101, FGFR2, FCRL4, GRB14, GNLY, LIMS2, G0S2, ROS1, NPR3, MCEMP1, NXNL2, ADD2, EPAS1, MGAT3, FGF11, ARHGEF25, TMEM40, DHH, RNF19B, SCN3B, CAV1, TM4SF1, EPHB6, MUC21, EEF1A2, IL12A, PDPN, RARRES1, MID1, IL36B, SERPINH1, GPR84, LIPG, IL11, GPBAR1, LTB4R, SLC15A5, IGSF1, LTA, LIPM, KLHL42, HID1, NECTIN1, TGM1, SERPINB12, PRM2, CRHBP, DKKL1, ZC3H12C, IL4I1, ITGA6, IL26, NLRP12, KCNAB3, DNAH17, MYO3B, STOX2, TRPC3, NHERF4, ATP1B4, TBKBP1, VDR, P2RY6, MEST, NAIP, TMEM119, ITGA9, ADM, ASIC4, LPCAT2, CDCA3, FNIP2, RMI2, FZD4, TUBB4A, WASF1, KLF15, COL6A6

Column: Table_1.xlsx-Table_S6-Common_DE_transcripts_between_infected_and_LAV-vaccinated_groups
Caption: Supplementary Table **S9**  Click here for additional data file
Genes (41): FCER2, TMC3, ATP2B3, FERMT2, USH1C, ZNF469, MROH5, ASPRV1, ADGRG1, THEMIS, RSPO4, SLC17A7, SERPING1, TMEM114, MROH8, ANKRD33, BAIAP2L1, BAAT, ATP12A, CDCP1, SLC43A1, PDE6B, IFNG, PIWIL2, RCOR2, GNLY, ASAP3, CIDEC, PMP22, ACER3, RASL10B, COL5A2, TDRD10, SERPINE1, ART5, GRPR, ADGRF1, APBB1, EFR3B, TBKBP1, HPDL

Column: Table_1.xlsx-Table_S7-Common_DE_transcripts_between_LAV-vaccinated_and_Mycopar-vaccinated_groups
Caption: Supplementary Table **S9**  Click here for additional data file
Genes (492): CDCP1, NDST3, DYNLT2B, TMEM54, CD38, KRT82, PLXDC1, DNAH17, GFRA1, DDIT4, COL5A2, GPD1L, OSMR, SLAMF8, FRZB, CHST2, EPS8L2, LGALS16, TNFSF14, GPT2, CAVIN1, IL17RC, TBXAS1, TLR4, CASQ2, IL1R2, NAPSA, NME8, VEGFA, KCNJ1, CKB, FXYD6, MYB, EPHA7, TRPV6, SLC7A11, CNGA1, PFKL, XDH, TNF, TMEFF1, PTGIR, TGM1, FES, EFHC1, EID2, GGN, RNF43, NOD1, TRIM45, FAR2, C1QA, WNK4, KCNF1, SOX4, TNFSF11, FZD4, STEAP2, TNFAIP3, FCER2, RAB20, CLSTN3, TSPAN32, TRIOBP, CCDC166, NDRG4, S1PR1, SLC28A3, RNF19B, ADM, DDC, HGF, CDHR1, NKD2, SDSL, EPB41L3, LIPG, ZFP37, KLRG2, ADGRB2, MTNR1B, GPR84, LEF1, PITX3, MFAP3L, VIPR2, KCNJ2, NAIP, EPHA5, METRN, MUSK, ADCY8, FOSL2, MANEAL, LMO7, SEC14L5, LST1, SEMA3G, MCOLN3, CMBL, CTSK, KLHL8, RMI2, ZMYND15, DDR1, BTLA, EPAS1, NLRP6, ADAMDEC1, RTN4RL1, SH2D1A, ENPP2, LIPM, ADGRF1, CD14, PDGFRA, CIART, MCEMP1, PDE6B, TMC3, ACVRL1, ADAMTS18, IL11, CD36, ATP4B, SCAMP5, TMEM144, DDR2, CTTNBP2, RAPGEF4, GRHL2, OSCAR, RFLNB, CCDC80, ERO1A, MSH5, GALK1, NECAB2, LRG1, PON3, SLC46A2, ACE2, TRPM4, IL36B, MMP27, IL17REL, PLCXD3, FGFR2, CFAP221, TNFAIP2, DCSTAMP, PHETA1, ATF3, ATOH8, RETN, SCRN1, LTB4R, SLC6A18, CSRP2, PTPRB, CCDC183, IL27, TMEM8B, ALK, EFNA2, LTBP1, NECTIN1, F5, LMX1B, EMID1, ANKRD29, KRT8, EFR3B, INSRR, ABCA3, KIT, SYT7, ASPRV1, MOCS1, USH1C, AOAH, TM4SF19, PKIG, ST8SIA1, LDHD, SESN2, ENO3, RHOU, EPCAM, ECI1, ALDOC, WLS, HS3ST2, TUBB4A, SERPINI1, PSTPIP2, TRPC3, DTX1, SMAD1, ACHE, TLR8, PKIB, MYH14, OLFM1, ZNF469, SNX10, KIAA1614, SRL, PDCD1LG2, ADA2, QPRT, ZFP3, PTGS2, CPEB1, STC1, CCL20, TINAGL1, PLA2R1, BMX, RCAN3, SHANK2, SORCS2, BGN, C1QB, ACOD1, MROH8, ALPK1, TMEM141, TANC1, OSBPL6, ACER3, DUSP26, VDR, ZNF385C, PTH1R, CD276, ZNF365, NCF4, GGT5, CD274, NYAP2, RIC3, PRRT2, NUAK1, RYR1, SLC2A6, EMP2, SERPING1, SALL2, RASL10B, LTBP3, SOX7, EPHB6, ANKRD33, RCOR2, STEAP3, LPCAT2, NHSL3, GRPR, COL7A1, KCNK9, IFT43, TRPM2, S100A8, KCNN1, SLC43A1, CENPV, LRP4, CHRNA5, SRGAP1, MYL9, CA5B, S100A13, ZNF462, ZNF467, SMPDL3B, ASGR1, NLRC4, PPBP, ICAM1, IGSF22, TMEM26, HCAR2, APBB1, DIPK1B, PHLDB2, BAAT, COBL, PGLYRP4, MST1R, KCNMB4, IL21, RNF112, ITGA9, FAH, AFF2, BMPR1B, TIFAB, MYORG, NOS2, FADS3, C3, GABBR2, IL9, RASAL1, CCN4, BAIAP2L1, OBSL1, C1QTNF1, SLC16A5, CNTN2, AMOTL2, FGF1, GALNT9, CLEC4E, BMPR1A, JAM2, CD3G, PMP22, AMN, LPAR3, HEBP2, ALDH1A1, PARD3, AQP9, TRPC4, SH2D1B, SLC1A1, ISLR2, SERPINE1, MCF2L, IL33R, BATF2, IL9R, ARRDC4, FLT1, ADRA2A, ARHGAP32, IL15RA, NHERF4, ESPNL, NOD2, ADRA2B, ARRDC3, PRXL2B, ADRB3, CPA6, PTGDR, GSDMB, ENTPD1, GPNMB, MID2, KCNAB1, ABCG2, KLHL3, FHOD3, SIGLEC5, LYPD5, G0S2, GPR65, PIWIL2, TCF7, RAB38, SMPDL3A, CA4, ENPP1, KANK2, BCL2L14, GSDMA, ADAM15, TTC9B, IFNG, ASGR2, IL4R, WNT10B, ITGAX, SLC13A5, NKX3-1, S100A9, DAGLB, SLC1A2, MISP3, APLP2, NPR3, TGFB3, MGST2, CAV1, CRABP2, THRB, SCARF1, ADARB1, TMEM114, GAREM1, MYBPH, RARRES1, CLEC6A, STS, PHGDH, SLC29A2, CRACDL, IGFBP6, NME4, CXCL16, FHL2, TMEM255A, SCG2, ARMCX1, ADGRE2, KDR, CA8, LAIR1, WASF1, RNF125, GSDME, AZIN2, VAT1, PARP3, FNIP2, MMP19, INHBA, EBI3, IGFBP4, NR1H4, NTRK1, IL12A, BNIP3, BAMBI, GPR31, HK2, EHF, BPI, SLCO2A1, IGSF8, PTPN22, PBX1, AOC1, RPH3A, STX1B, RASSF6, FOXE1, NTNG1, ARHGEF25, ARHGEF10, CRHBP, HCRTR1, CCDC184, CCDC83, STARD8, ZDBF2, PTPRS, ADAM28, NAGS, ASCL2, MEFV, HPDL, LYRM1, CHAC1, PNKD, PROZ, NECTIN2, VWF, SCARF2, NGF, MROH5, IGSF1, NFAM1, FSTL1, TMEM150C, STXBP1, GPBAR1, ANKRD37, RASSF4, ONECUT2, FAM174B, MICALL2, KCNK3, INHBE, TDRD10, CLMP, PPP1R3B, SLC16A14, THEMIS, ANKRD22, MEST, PSAT1, PRRG3, ID3, TAFA5, GPR152, ACKR3, CC2D2A, C2

Column: Table_1.xlsx-Table_S8-Common_DE_transcripts_between_infected_vs_naïve_and_infected_vs_LAV-vaccinated_groups
Caption: Supplementary Table **S9**  Click here for additional data file
Genes (51): TTBK1, YAP1, SUSD4, MID1, TBKBP1, PAX2, DRC11L, CREB3L3, LRRC46, MEI1, LIF, TNXB, COL1A1, FAM171A2, MUC1, PMP22, IL22, C4BPA, GPC2, NEO1, LCA5L, GZMA, ART5, TBX21, MELTF, STAG3, ASAP3, MGAT4D, GNLY, SLC15A5, GJB2, P2RY6, EOMES, SLC17A7, KCNK2, ZNF683, SCUBE1, REEP1, FCRL6, MSI1, FNDC7, ENOX1, VSIG4, TMEM119, IL13, IL17F, ROS1, PRDM16, IL17A, THBS2, IFNG
